Source: Rummagene, which extracts columns of genes from supplementary tables. Genes are given as human symbols even where the study used another organism, and not in the table's order.

Genes (17): CTLA4, TNFAIP3, TPP2, XIAP, TNFRSF9, IL2RB, PRKCD, DEF6, MAGT1, TET2, STK4, LRBA, ITK, ADA2, IL12RB1, RASGRP1, SH2D1A
Column: DataSheet_1.docx-0-Gene
Caption: published until October 26, 2020, were collected and total of reported patients were counted (**Supplementary Tables 1**)  Click here for additional data file

Paper: PMC8382720
